Gene lists read by software from the paper's tables and supplementary files (Rummagene). Names were converted to human gene symbols, whatever the organism studied; row order is not kept.

Genes (11): PAQR5, MMD2, PAQR3, PAQR8, ADIPOR2, PAQR4, PAQR7, ADIPOR1, MMD, PAQR9, PAQR6
Column: v1.xml-Table_1-PAQR

Paper: PMC2792888
